Paper: PMC5282905
Gene lists read by software from the paper's tables and supplementary files (Rummagene). Names were converted to human gene symbols, whatever the organism studied; row order is not kept.

Column: 40170_2017_Article_164.nxml--Gene
Caption: project, nuclear genome sequence data for the PDCL cohort was also available [4, 5, **3**]  Somatic nuclear DNA mutations in nuclear encoded mitochondrial and metabolic genes in TKCC pancreatic tumours (n = 12)TRIT1None detectedMRPS21TP53ACACACPT1CPIK3CAPDHA2AKT3YME1L1ADCK4MTCP1HMGCLAGXT2TARS2LDHBADSL
Genes (16): ACACA PDHA2 ADSL CPT1C LDHB PIK3CA AKT3 MTCP1 TP53 COQ8B MRPS21 HMGCL AGXT2 YME1L1 TRIT1 TARS2
